Paper: PMC13754600 (part 5 of 10)
Gene lists read by software from the paper's tables and supplementary files (Rummagene). Names were converted to human gene symbols, whatever the organism studied; row order is not kept.

Column: 43587_2026_1247_MOESM4_ESM.xlsx-Markers_per_vascbed_all_tissues-Unnamed_129
Genes (2129): CUTA FKBP5 NDUFA12 CHIC2 SYF2 DNAJB9 RCAN1 SAR1A LRRFIP1 BCL3 STXBP6 VPS29 NAA15 GNB4 IFI16 SBF2 PRPF40A MAP4K4 CYP1B1 CD47 LTB4R PABPC4 SNTB2 EIF4H COX6B1 BZW1 ILF2 SERPINB6 UBE2D3 YES1 FBXO7 CUX1 HNRNPAB PPP2R5C FABP5 APOD ATN1 PLS3 UBL5 EYA3 BAG3 ATP6V1F SNRPG CYCS CCNT1 HSPG2 TPO NDUFA13 PPP2R1A TKT DNTTIP2 SCAND1 PROS1 KLK10 PPP2CB INMT TGM2 SCCPDH MSN ZBTB16 TCF12 GADD45GIP1 C6orf62 ITGA11 TOMM20 IVNS1ABP SYNE1 IRF2BPL SWAP70 PDK4 PCBP1 ARPC5L KRTCAP2 PDIA3 CCT2 IFI44L RPN2 FABP4 SARAF ZNRF1 ARL4A MPV17L TFPI ACKR3 MED10 BZW2 LRP1 NUDT4 CCT5 MYOF YTHDF3 TXLNA ID1 PGS1 HSP90AB1 NEMF INTS6 PCF11 NASP DHX9 CLEC14A HGF PIK3R3 SLPI NDUFAF3 CAPRIN1 LRPAP1 CHD4 ZC3HAV1 IGF1R SNX9 NOSTRIN SERTAD1 RBM39 MLKL MAF1 LARP1 PCBP2 STIP1 AP2S1 ADGRG1 ACTN1 CD151 TMED2 EPB41L2 BTG1 MYL6 PTPN13 FCHSD2 NOL7 RFTN1 ITPKC REL PSMC5 YTHDF2 FBLIM1 EIF3H CNOT6L PSMD4 JUNB PARD3B PURB PSMA4 ECE1 HSD17B11 LPCAT2 POLR2L NFE2L1 PFKFB3 MECP2 MPZL2 PSIP1 CD74 PET100 PCBD1 UQCRC2 S100A13 TSPAN2 GABARAPL2 SMC3 EIF4E CRIM1 RNASE1 USP12 FBXO11 CHSY1 FAM110D BST2 TUBB MYC ARID5B PPP4R2 PPDPF EIF5A ANGPT2 VDAC1 CBX3 ANKRD10 H6PD PTPN12 ITSN2 FBL CEBPB HSPA8 MTUS1 FKBP8 PSMC4 PSMA7 PSME2 TFG GNAS KCTD12 TSHZ2 REEP3 ITGA2 PRDX3 NCKAP1 STAG1 YBX3 EIF5 RELL1 UCK2 S100A6 NFIC SNCA EIF2S2 YWHAZ PNO1 RTN4 SLCO4A1 RGS16 ZEB1 CCNY MAGI1 DHX15 MLPH LMNA MPHOSPH8 CD40 CTTNBP2NL AAK1 RSL24D1 ARIH1 DAZAP2 ATG101 AKAP12 FOXN3 BACE2 IER3 LIMS2 SRI RAB27A ABL2 SPARCL1 CCL21 EVA1C PGRMC2 FNDC3B RNF114 AQP1 TFAM LAP3 ERGIC3 LRRC8A SBDS ZBTB20 NIPBL STX12 FBXL7 HSD17B12 NHP2 EMP3 FLNB GIMAP6 PHIP SMG1 SLC4A7 TPD52L1 ABCE1 ANKRD12 DUSP6 GTF3A SUB1 CTSB ZSWIM6 CD9 EPHB4 RBM8A CTHRC1 PEA15 DCAF13 SOD1 DUSP5 THSD7A POMP NXN EMC3 TSPAN4 BCO2 NOCT YWHAH FKBP2 CFI TSC22D2 UBE2I PSMB6 CACYBP SORBS3 NEDD9 TMEM47 HSPA4 LAPTM4A PCDH17 CCDC47 GLUL JUP TPI1 HNRNPA2B1 TIMM13 PGRMC1 GADD45B PDCD6IP DAAM1 HLA-DPB1 SRPRB FOSL2 GRB2 PKM CERS2 CS HNRNPA3 TMX4 BACH1 GPI UTP23 MEF2C PHF14 RAC1 CHCHD3 SERPINB12 DUSP12 NEURL1B IFI27 SHE ANAPC11 CEBPZ LDHB TFPI2 TRIM56 CTSC HEY1 CDKAL1 HLA-DRB1 TOB1 YWHAQ EIF2S3 TGFBR2 NOP56 MRPL33 C21orf91 TGIF1 RBMS1 FBLN2 UTP3 CALCRL ELF2 TMCO1 PTPN1 EEF2 SEC61G SPRY2 THSD1 EPC1 SF3B6 RAB6A PLAC9 BRI3 CFL2 RBFOX2 ISG15 ANAPC16 ARF4 DNAJA4 CMIP SH3BGRL FADS3 APEX1 S100A16 JMJD1C CYB5A CD59 EIF3L TCF7L2 TOMM7 PITPNB PSMD11 NAMPT FMO2 RB1CC1 CMPK1 PGM5 CRYL1 CBX5 POLR1C SMYD3 SEC61A1 C2CD4B AGO2 RASIP1 C11orf96 YME1L1 PALMD UBN1 HIBCH EIF1B ZNHIT1 ROCK2 DDT LRCH1 TM4SF18 CLIC1 SRPX TPM1 MCF2L EHD1 NAA20 CAPZA1 THOC2 TM6SF1 NFIB PPP1R15A CXCL12 TIFA RNASE11 HSP90AA1 EBNA1BP2 PRDX5 IL32 SLBP WTAP NFAT5 GNA13 C1orf21 SKI SPTAN1 BAIAP2 PSMB4 EGLN1 FAM3C TEAD1 LYVE1 FOXC2 GTF2I RAN MRPS6 ARID1B RTF1 PXDC1 HYAL2 CASP4 SUPT6H CCNL1 CTNND1 VPS36 CDV3 NUAK1 QKI PHLDA1 PLXDC2 COX16 TPST2 WBP2 ADIRF MYO5C TES ERG AFF4 SLC12A7 GAS6 IL6 STC1 RAB8B TAF7 C11orf58 SF3B2 EIF4A3 EIF1AX NUP50 ZNF638 TSPO2 ACACB COQ10B BANF1 PTPRK SRRM2 TMBIM1 HDAC2 TAX1BP1 SERPING1 PRNP SBNO2 TCF25 CCT8 EMCN MAPKAPK2 LGALS3 VEGFC AHCYL1 SNRPB JAM2 CD83 BCAM HMGN2 ARF1 PPP1R21 BIRC3 BOD1L1 STRAP TMEM109 SPHK1 NDUFB4 DDX21 WWTR1 ST13 HSPA9 MPHOSPH10 TRIB1 CNOT1 PLEKHG1 PODXL2 AKIRIN1 TAGLN2 SEC62 EPHA4 NDUFB7 SMARCA2 TRAM1 CD300LG HES4 CALCOCO2 AQP12A RRAS CYTH1 SH3D19 CRK LAMTOR1 PECAM1 PDIA6 UQCR10 CSRP1 PLCXD3 ANP32B TUBB4B MRFAP1 COLEC12 GFOD1 ICAM1 ATF3 SGMS2 COBLL1 MET USP7 SRSF6 SMTN MYLIP PRKAR1A ARGLU1 APBB2 FKBP9 MORF4L2 RNF130 SYNJ2 FUS DNAJB6 DOCK11 ISCU GCLM UBC TPM4 GMFG MRPS21 MAP3K13 FNBP1L PLSCR1 MMADHC CAV2 HSPH1 YWHAG TFF3 CTSH PLCB4 ARHGAP29 TNFAIP1 LAYN FERMT2 STOX2 BTNL9 BLCAP PTPRB CLK1 CPXM2 BAZ2B GHITM NRP2 CPNE1 NOLC1 ITGA6 UBE2J1 FAM43A FLOT1 PRKDC CSRP2 HIF3A NPM1 PPP2R5A YPEL5 ENSA SERINC3 TBCB NNMT MCL1 HEBP2 DDX17 ESAM COPE ADAM15 ARHGAP26 CORO1C CCNH MTCH1 PRR13 CREBRF RASGRF2 GLG1 KRT10 ATP6V0B NUCLEOLIN NR2F2 SHISA5 SPCS3 DGKH KIAA1217 GMDS FER ARHGEF12 ANKRD17 RRBP1 NFE2L2 MEX3C SRP9 CD109 SLC20A1 ADAM10 PTGIS KDSR DNAJA1 WDR43 PPP1R15B ST3GAL1 ZNF121 PTPRM DIAPH1 SRFBP1 M6PR JMJD6 NIP7 UQCRQ PROX1 PDE1A FOXO1 HBEGF EGR1 SLC39A14 SIK3 LRRC1 SYNCRIP EIF3I ERVK3-1 TM9SF3 SLC1A5 UXT GPHN RIN2 HLA-B COL4A1 NF1 AMD1 BPTF MGAT1 ALDH1A2 AIF1L CLDN5 ATRAID SLC44A2 BBX SUSD6 KLF3 PHACTR4 PGAM1 AHR PIK3C2B TXNL1 PAM SNRPD1 SERBP1 CCDC50 RHOU CDC42EP3 NAA38 NXT1 ACVRL1 DYNC1I2 TAF13 FLI1 GABARAP SNRPD2 SUN2 HSPD1 ADAMTS13 ANKRD28 IQGAP1 PLIN2 CTSA BTBD7 IGFBP4 EXOC4 GUK1 TNRC6B TNFAIP2 NCOA3 REST RAB21 SLC16A7 TRIM44 HLA-DMB DOCK5 SH3GLB1 GSTO1 PLSCR4 HERC2 GSK3B PPFIBP1 FLOT2 CDC27 SYNPO TPP1 SERINC5 INPP1 DDX5 DAB2 TOR1AIP2 ARPC2 EHBP1L1 ATF4 DACH1 HDGF LAMA4 CNBP HLA-DQB1 PSMB7 PSMB5 ZNF207 SENP5 NDUFAB1 PRDX6 LXN CWC25 DPYD SERPINB11 PPP1R14B ZBTB38 MAF ASPH MALL ZFC3H1 AP3S1 PFDN5 C14orf119 TNFRSF10B UBL3 GCC2 TLE1 GPRC5B COMMD6 NDUFS2 RAP1B CSNK1A1 SUMO1 EGFL7 SMDT1 TUSC3 LITAF FKBP4 DNAJA2 IFRD1 LAPTM4B MT1E WLS GNB2 EBPL CSRNP1 ENTPD6 PPTC7 NRARP PNPLA8 PNP DOC2B ZBTB7A MRPS12 SAP30BP JTB FGF2 AKAP13 SPIDR ADAR FAM177A1 PTTG1IP LUZP1 ADGRG6 AFAP1L1 RRP7A HNRNPF CALM2 RAPGEF2 CELF2 HIVEP2 EMP2 JAG1 TMEM88 TMEM147 ADAMTS1 CLIP1 SPRED1 RDX HEXIM1 CD36 SSU72 SHANK3 WSB1 NUP98 IL6ST MTDH TSPAN9 GNAQ SPTBN1 MT1M FOS PSMD14 LY6E KDR SERPINB1 ROMO1 PCMTD1 IGFBP7 SPNS2 GPATCH2L MCTP1 ROBO4 CLU TYMP EIF3A MAST4 RFK EIF2A OCIAD1 AK2 SLC40A1 GNAI2 SAMD4A SEMA3G BMPR2 RABAC1 BCCIP GATAD2A SSRP1 PCSK5 KBTBD2 SUGT1 PGK1 MMRN1 ODF2L ZFP36 WFS1 ST6GALNAC3 CCT4 CREM IFNGR2 TNFRSF4 CA4 LEPR NRIP1 PLK2 AUP1 FAU TMED9 UBE2S NUCKS1 CNKSR3 DDX18 LACTB ENPP2 HLA-DQA1 RBBP6 ITGAV DBI SNRPE TSPAN7 ANXA11 KDM6B HIPK3 TIMP1 ACTN4 STX11 GSN TSPO MYL12A VCAM1 DNAJB12 EIF4B GBE1 CYGB STK17A NAP1L1 ELN PPT1 MORF4L1 UBA52 GPIHBP1 MYL9 SNX5 SRSF11 TJP1 RND1 SPEN TMEM258 ADAMTS9 PPP3CA CDH5 ALDH2 UBE2B SETD5 BIRC2 ARPC1B MDFIC HIPK2 PICALM CFLAR MRTO4 GZMM DHRS3 COX7B UAP1 AP1S2 IFNAR1 KHSRP TPM3 PHACTR2 RNASEH2C NET1 COPB2 MFHAS1 TNFSF10 ARL15 TUFM SLC2A3 KLF2 EMP1 MYDGF DPYSL2 PSMB2 BCAP29 BDP1 TRIM25 ATP1A1 EXOSC6 PPA1 ANO2 PKIG AKIRIN2 VPS28 TSHZ1 CSNK1D GOLGB1 SCARB1 KLF9 EPHX1 HSP90B1 GNG5 ESF1 HP1BP3 CTNNA1 MGLL LARP4 EML4 UBB SLCO2A1 ADGRF5 POLR2A RAB5A ZNF281 COX7A1 PLEKHG2 AKR1C2 DDX3X PDGFD HMGB1 SELE DST BRK1 EVI2B TMTC1 PRRC2C DDIT4 CAMK2D VPS13C CHMP2A MEF2A LMBR1 KIAA0040 CHD2 PERP AKR1C3 GTPBP4 BCL10 RAPH1 ZNF106 TIMP2 RAB11FIP1 LIMA1 NOAZFP SULF2 HES1 GPX4 SRP14 FDPS ID3 SLC25A25 TUBA4A MBNL1 SDCBP PLEC FRMD4B CKS2 S100A4 LAMC1 ARF5 SKP1 PAFAH1B1 RUNX1T1 PAK2 MXD4 COL15A1 RALB NABP1 SLC38A2 ADAMTS4 RERE TANC1 ELOVL7 ENO1 S1PR1 CHMP4B TRIO NOP16 TCF4 BAZ1A EIF4G2 PTMS LPL EIF3E NOP10 KCNH6 RAP1A ASAH1 TLR4 MSRB3 CCT7 UBE2G2 HLA-F GBP2 PMP22 ETNK1 COX7C GAR1 LSM6 IL1R1 ITGA9 CD46 ARHGAP31 BCAR1 WDR1 ELOVL1 SNX3 CCNI HLA-DRA ACKR1 TSC22D3 CDC50A CTNNAL1 UBQLN1 EFNB2 MECOM COX5A SOCS3 NOC3L GIMAP7 DEDD PLAT ZFAND5 FCGRT HLX LHX6 VWF UBA6 PDCD5 VCP ABCF1 UBA1 PTPN11 ARPC3 HSPB1 TMEM123 LTBR BMP2 VAV3 MKLN1 ESD CLIC2 CRYBG3 RNH1 ANXA4 OCIAD2 RYBP EHD2 STARD13 ARHGDIB MAPK1IP1L C1orf52 NDUFA8 CSNK2A1 RNF122 LTC4S PXN CPE ANXA1 ARHGAP23 ISG20 USP34 ZC3H15 ARL6IP5 SEMA6B USP36 CPSF6 CXCL3 CD34 COL8A1 TLE4 TC2N FN1 COA4 ERC1 ICA1 COL6A2 SNW1 TNFRSF1A ITGB4 NOC2L NIFK PLXNA2 YBX1 AKR1B1 NME3 SLC25A5 EXT1 PDCD7 UBE2D2 RHEB C19orf33 TTC28 PPP2R2A IFNGR1 SAFB TAF1D TRIM22 PPRC1 RHOJ NKTR PLCB1 KLF10 SAMHD1 KALRN CD93 HADHB CYP4B1 EDN1 NOP58 SF1 RAD21 TIE1 OSMR ATRX SH3BGRL2 ATP1B3 STOM ANXA2 RANBP2 IFITM2 NFKBIA MTPN TSC22D1 RILPL2 POSTN CAV1 FAM167B ZFP36L2 BTG2 APP YTHDC1 CSTB MDK GYPC SHC1 BUD31 CD164 SQSTM1 GRB10 TMTC2 IGBP1 B4GALT5 ALDOA CCL14 KRAS CLDND1 SEC11A CRIP2 SEMA6A SASH1 EMC4 CD81 TUBA1A EIF6 ZC3H12A P4HB TOB2 CPD KIF5B GJA4 SERPINE1 GBP1 SPARC ZNF800 TSPAN13 SDE2 CDC37 ANKLE2 WAC NSA2 NPEPPS NUDC GSPT1 ACTG1 PCM1 SKP2 YPEL2 MAP3K11 ADAMTS12 GNB1 PRDX1 MYCBP2 UGCG ADD1 UQCRH ANXA3 UBE2K SRSF2 SPRY1 CYBRD1 EFNA1 DUSP11 MYO1E DAZAP1 INHBB SLC9B2 CHD9 CDC42EP5 MBNL2 PEBP1 PEAK1 DNAJC3 PKNOX1 SRSF4 MMRN2 ANKRD11 CDC42BPA MRPL36 CALM3 NOTCH4 ZNF385D PTGS2 TOP1 TLE3 ZNF706 TGFBR3 PPIC TNFRSF10D DOCK1 UQCRB CCT6A CAMSAP2 N4BP2L2 CBLB PRSS23 ACTB PNN ESYT2 STX7 PRCP LMO2 DNAJC2 EIF3M UVRAG HSBP1 DAP MYH9 CHCHD2 HSPE1 ATP11C MANF NACA B4GALT1 MTRF1L SZRD1 EPB41L4A IFT20 CD55 STK3 TSPAN14 ARL13B COTL1 LY96 PUM1 CAPN2 PTPN14 HEG1 ATP6AP2 FSTL1 PDXDC1 NCOR1 SNX6 RHOB PON2 TUBA1C LUC7L3 ECH1 ETV6 TUBB1 PLPP1 ABCD4 SULF1 CXCL1 GJA5 RAMP2 SCAF11 ACTR2 RNF144B PGF AP2B1 ACTR3 SRSF7 PSMB1 PDE4D PAFAH1B2 TSR1 NUDCD1 RAB11A EPS8 NTAN1 OST4 ASAP1 COMT SESTD1 FGD5 CCDC69 NUTF2 NDUFA3 TAX1BP3 EIF3B ZNF267 JAK1 ELK3 FXR1 BID ADAMTS14 DNAJC10 RAB13 RASGEF1B ARL6IP4 RBM17 APLP2 KANSL1 FAM133B SERP1 RASAL2 SERPINB13 LAMB2 TUBB6 CHP1 CALM1 ITPR2 PLPP3 GJC2 EHD4 B3GNT5 CYYR1 DIS3 MIER2 CARD8 PFDN2 TMOD3 HIP1 LTAP1 COX17 SEC61B HMCN1 RPGR MAP2K2 WDR82 PPM1G RAD23A PRKCE LIMS1 LYST NQO1 PSMC6 SYNE2 RBMS2 POLR1D UFM1 SLK SERPINB9 LMCD1 VAPA LTBP4 TIMM17A WASF2 IRAK2 PRELID1 JAG2 ADI1 PPP1R9A SOX4 TXNRD1 KAT6A EIF5B LAMP1 ASH1L MBD2 PNRC2 HIF1A ATP2A2 TBC1D5 MRPL50 NDUFA1 STMN1 COL4A2 LSM3 PRMT2 SLC48A1 OTUD4 TOMM40 HLA-C PMAIP1 LPCAT4 NUMB PTMA TMEM230 AURKAIP1 PTPRE RNPS1 ISOC1 SFPQ UTP4 GNG12 NFIL3 IK SRSF3 IER2 PFN1 BRD2 MRPL32 HERPUD1 NCOA1 BSG ILF3 RNF115 NFIA GOLGA4 SERTAD2 SORBS1 LDB2 CD82 DSEL SDHC SLITRK5 KRR1 TIMM9 CTTN ATP13A3 TCEAL4 C7 ARID5A RAB11B CARHSP1 ANXA5 SPCS2 ZNF593 FGF21 EFEMP1 CD96 ID2 SP100 FKBP1A TM4SF1 TMEM167A PDLIM5 HLA-DPA1 PODXL VASP AKAP1 MAFF TMEM219 DNAJB11 ELF1 CHORDC1 BMX EFCAB14 HUWE1 SLC25A44 MGP RHOC SOCS2 RBM3 LSM2 DAD1 ABHD5 PELI1 STK24 ARHGEF7 GAPDH RAPGEF1 LGMN TIMM10 MOB1A SAT1 ENTPD1 GPX3 PPP1R14A ARL5B SNCG HMGN1 PDIA5 CYB5R3 TUBB2A MPRIP HAPLN3 CXCL8 ZNF326 DNAJC21 MLEC CPEB4 ZFYVE21 AHI1 KMT2E ADM5 CCDC85B CXCL11 SETD2 ZYX AFF1 FLNA HLA-DRB5 NFYB NARF ARID4B INSIG1 EIF4A2 RGS3 HEXB APOL1 NDUFC1 OLFM1 GALNT18 MYRIP TXN IER5 TCERG1 IL33 PPP1CC UBE2L6 EFHD2 ADIPOR2 CUL3 TNFRSF10A BGN DBN1 DDB1 IFI6 TRA2B SLC30A7 METTL5 EIF3F LMAN2 NDUFB10 CARD16 FILIP1L RALGDS TBL1XR1 HSPB8 HMGN3 PAIP2 UTRN LAPTM5 DHRS7 GGCX PROCR SNAP23 ADD3 TAPBP PIP4K2A OPTN HNRNPR NPC2 APOLD1 RSU1 INSR TNS1 CALU EIF4G3 GJD3 NFKB1 MARCKSL1 AUTS2 AKAP9 NOSIP HSPA1B EEF1B2 GNL3 ANXA7 HM13 RLIM DDAH2 IFITM3 HNRNPA0 OSBPL1A LRRC59 FMNL2 FAM91A1 PLOD2 TMEM255B FAM120A PPP1R12A FUBP1 UPP1 ZNF24 PDLIM1 COPS2 TAP1 DUT EDNRB SKIL RIF1 MLXIP CLEC2B CITED2 F8 POLE4 C12orf57 SPAG9 ANXA13 CCDC85A PTPRG LIFR UBE2N ARRDC3 ELK4 EIF3G SERPINH1 MPP7 CALD1 CNN3 OGT CD63 HSPA1A LUC7L PCDH19 GIMAP8 ADRM1 TACC1 NAA50 NTMT1 PA2G4 KLF7 NCOA7 CCND3 PIEZO1 FRYL SPATS2L TMED10 CHD1 TBCA AKR1C1 MIDN LDHA KPNA4 SNRPN TMED5 PBX1 ELMO1 NUPR1 CNIH1 MED13 ITM2A FOSL1 HNRNPA1 SRSF9 CLTB GTF2B NGDN NCK1 RABGAP1L NAV1 NR4A1 VCL ARFGAP3 GADD45A IGFBP3 SRGN FOXC1 PVR ZPR1 PSME1 NUCB2 TUBA1B CCNDBP1 LRPPRC KANK1 SLC44A1 CFL1 CANX PIM1 TXNIP DSTN MGST2 ITGB1 NANS IPO7 GPATCH4 CSGALNACT1 SLC3A2 ORMDL1 MAP1LC3B CDK12 CDK17 FOXP1 NDUFS5 PNRC1 DIAPH2 MACF1 RSL1D1 ASRGL1 THBD RBM4 RBM25 VGLL4 SMAD1 SRSF10 SAFB2 TMEM179B PSAP VCAN NCBP2 VDAC2 PSMA1 CASP3 EPAS1 TIPARP GIPC2 ABCC4 IL13RA1 NUFIP2 PPP1CB MYL12B DNAJC8 ITPR1 SLC7A1 CYBA MYCT1 C1orf54 CRTAP FGD4 PSMA3 RPF2 EGLN3 CIRBP CX3CL1 ADAMTS5 GNG11 JUN LPP TMEM204 ATP11A LRRC32 LPAR6 FAS LYAR RAB2A TIMP4 UGP2 CMTM6 PDZD2 KTN1 SSH1 DYNLRB1 PITPNC1 TIMP3 C1QBP RCN1 MCFD2 SET CDKN1C AQP11 BCL6B RGCC BRIX1 GABARAPL1 SLC14A1 GRAMD1A C5orf24 AHSA1 MED13L YRDC OSTC TCP1 KPNA2 LMO4 BIRC6 KIF13A GLS2 ATP6V0E1 RAPGEF5 CREB5 XBP1 ADGRL4 FAM107A GNS TMSB10 ABLIM1 S100A10 NRP1 DUSP23 TEK CTSL MAT2A CEBPD GNG10 GLIS3 TP53BP2 RAMP3 MCAM CXCL2 HNRNPM SSB PIM3 MRPL54 PPP1R2 PPP1R10 MED24 KMT2C DUSP1 TOMM22 ARHGEF3 DDX6 ITGA5 EIF1 TGOLN2 NPDC1 NPTN SENP6 GLS ZDHHC14 TCP11 FAR1 SNRPF CYSTM1 IST1 SH3BP5 PTP4A2 BNIP3L UBE2D1 MLF2 CLINT1 TRA2A FEZ2 FOXO3 TNFAIP3 MTHFD2 G3BP1 GTF2A2 HNRNPC HEBP1 CNTNAP3B ZFAND3 SNU13 SH3BGRL3 KPNB1 NFKBIZ SAV1 SLC39A1 NONO CRBN EXOC6B SRM LGALS1 PTK2 USP14 ABR LDLRAD4 ETS2 SERPINE2 APOL3 PSMB8 SCN3B PABPC1 SDF4 PRMT1 PLCG2 HNRNPU IFT25 RPN1 PIK3C2A DLC1 EIF3J MID1 PSMB3 B2M KLF4 SORBS2 CDH13 GDI2 DLL4 GIMAP4 SOX17 BCAP31 FLT1 VAMP3 DDX10 CADPS2 LDLR SON CAPZA2 TINAGL1 PTGES3 COX7A2 CMTM8 SYNGR2 IMPDH2 KLF6 ETF1 UFC1 C1QTNF1 PKP4 ASS1 RASGRP3 RALGAPA2 SLC41A3 PSMD12 CRTC3 WNK1 ITGA1 PRPF38B AHNAK2 MKNK2 NLK CISD1 IGFBP2 CST3 EFNB1 FXYD5 CDC42BPB PRKCH ENG SNTG2 DNAJB1 EPB41L3 TCN2 MAP2K3 MAP3K8 DNASE1L3 XRCC6 PPP1CA MAN1A1 RBP7 PLLP AHNAK TXN2 PREX2 EIF2AK2 ODC1 HPCAL1 FNIP2 CLDN11 ZFPM2 DDX46 ICAM2 RAPGEF3 CFH RBM6 COL18A1 BTF3 GPBP1 CCNL2 CA8 RTN3 LIMCH1 KLRD1 SOX7 ERP29 IRAK3 SLC25A37 FIS1 PLVAP EEF1D SIVA1 METAP2 CCT3 ST6GAL1 GSTP1 SF3B5 FRMD4A IPO5 RSRP1 MARCKS HSPA5 NES TSPAN5 RNF10 PLAUR TMEM70 HMGB2 SGCE NSUN6 SPTY2D1 VIM MAFG EIF2S1 SCP2 SLC22A23 RBPMS RAB7A FBXL2 VDAC3 GJA1 CSF2RB SAP18 HADHA GGT5 REXO2 ADM DOCK9 IFI27L2 RNASE12 CLIC4 A4GALT DKC1 OAZ2 AFAP1 NDFIP1 EIF3D GRPEL1 TSPAN12 AKT3 NEBL PACSIN2 DYNLL1 APRT TRIM48 TLL1 UACA USP53 RAB5C PABPN1 ABLIM3 ARLN TNPO1 MAP4 RSF1 TNS2 BCR MX1 PYURF GSTK1 RNF19B NACA2 MRPL18 WDR11 SRSF1 SEC14L1 FRY FILIP1 PRDX4 DDOST SLITRK1 EBF1 NXF1 PARD6G YWHAB KITLG CCL2 ATP8B1 NDRG1 PPIA TRMT10C JOSD1 LEPROTL1 PDCD4 EPS15 RBMS3 PUM3 IRF1 COX6C CFAP36 RHOA ETS1 ANKS1A RAB1A CDKN1A PARP14 PSMB9 C1R REEP5 CPNE8 HLA-A GRN VMP1 GINM1 SELP TMBIM6 SUPT5H GATA2

Column: 43587_2026_1247_MOESM4_ESM.xlsx-Markers_per_vascbed_all_tissues-Unnamed_137
Genes (1261): PICALM SWAP70 ADGRF5 STOX2 TIMM13 NFKB1 ATP2A2 SOX7 SOX17 EGLN3 BTG2 DOCK9 CCT6A EIF4A3 RRAS HP1BP3 CALM2 IGFBP3 MPHOSPH8 SLC25A5 SMTN PERP ZFPM2 AHSA1 PNRC1 ACACB EIF3H TGFBR2 DYNC1I2 DLL4 CNOT6L NUDT4 CTTN JUNB UBC LDHB DBN1 NOP56 ADI1 FBL IFNAR1 IER5 PPP1R2 STIP1 MAP1LC3B SH3BGRL3 RAB6A CALCOCO2 COL18A1 BCAP31 FAM107A HES1 MRPL32 FOXC1 ACKR1 AHI1 AQP1 NR2F2 VASP PNN MGLL KDSR TSPO2 TIMP4 ST13 ARRDC3 HSPA5 FOXO3 NPTN HSPA1B FBLIM1 GNG11 MARCKSL1 CRTAP WDR1 NPM1 SLC4A7 GLS TSPAN7 CCL14 COMMD6 TFPI THBD CNKSR3 RND1 PSMA7 SYNCRIP RILPL2 CRIM1 AFF1 CDH13 JAG2 HLA-A LRRFIP1 RSL24D1 TNFSF10 SLC25A25 VAV3 TNFAIP2 LIMA1 RALGDS IPO7 SPCS2 TPM1 COX7A2 AMD1 ADAR TNFRSF1A PNRC2 CALM1 CPXM2 NFKBIA ITGA1 PLAC9 RAPGEF2 C12orf57 CCDC69 PLXDC2 HSPA1A ECE1 HLA-DMB TMEM204 PLSCR4 EIF3M IGFBP7 CLDN5 EPHA4 TACC1 MET ATRX HLA-DQB1 TSPAN12 TTC28 ITPR2 ALDH1A2 ASPH CCND3 TUBA1C MEF2A DUSP1 TCF4 NIPBL TMEM88 REEP5 NDUFA3 SMAD1 ACTN1 COL8A1 STAG1 VCAM1 DNAJB1 FGD5 IFITM3 ARL5B IL32 BTG1 DDX21 GIMAP4 TMEM109 NAMPT FABP5 HSPD1 LTBR MACF1 CYB5A PLVAP TFG HNRNPA1 NIFK NXT1 ABCE1 VIM ROCK2 ABCC4 WLS SORBS2 RTN4 ARPC5L MYL9 TRIM44 FAS EIF3I RAB5C AKR1C3 SLC3A2 LIFR HIF3A NOP10 ARF4 PLEC APP FUS UBE2I TSC22D2 HNRNPC KIF5B CD83 UPP1 FRMD4B ITGA5 CALU MYL12A RAB11FIP1 PDIA5 FOS EIF1 LAP3 IRF1 SYF2 S100A10 SYNE1 NOP58 LAPTM5 ARL6IP4 MTPN ROMO1 HSPA9 LIMCH1 NDUFB10 LRP1 COX6B1 COX5A ANGPT2 HMGN2 CCT8 MYL12B FNIP2 PRDX5 MCAM CORO1C PSMB2 FAM43A TSPAN14 HSPG2 GRPEL1 NANS SHC1 CCL2 MPP7 NUMB SYNJ2 EPS15 WWTR1 TUBA1B NUCKS1 NME3 DYNLL1 PARD6G CHORDC1 NPDC1 SERPINE1 LAMC1 ABLIM1 PTPN14 S1PR1 SLC1A5 GAS6 CXCL12 SON UGP2 SLC14A1 SERPINB1 GJA1 RASIP1 POMP DOC2B BCAP29 MAN1A1 ADD3 SLC38A2 CCT4 RBMS1 TRIM56 DUSP11 PREX2 CD40 LGALS1 RNH1 IFI27L2 PGM5 AIF1L GALNT18 MKNK2 TUBA1A MALL EEF2 CD9 TEK TPST2 GNAS IFNGR1 CREM FLT1 NCOR1 LEPROTL1 MYC DUSP5 KLF10 TMED9 NFKBIZ CAMK2D F8 ITGA6 HLA-DPB1 LAPTM4A CNTNAP3B PGRMC2 TPM4 NCKAP1 CD93 SPRY1 LDLR PLLP UBL5 PTMA RNF144B SASH1 SUN2 GYPC HSPE1 CPNE8 TIFA TMEM255B CFI RGS3 LMO2 LAMP1 CLU ADGRL4 PHACTR4 PAM ARHGAP26 MAP4 EIF3A ABR SRSF2 PLPP1 NOLC1 SELP ZYX NDUFC1 OCIAD2 VCP SOCS2 PHLDA1 CHMP4B PLIN2 OLFM1 EIF2S1 RUNX1T1 INSIG1 TCP1 SNRPF ID2 KALRN STX12 CYP4B1 PPP1R21 ATP8B1 IFI44L SEMA6A PLEKHG1 NDUFA13 STX7 TLE1 USP34 TIMP2 FOXP1 SNRPD1 ANAPC11 CD46 MRPL33 PMP22 LYVE1 SERTAD1 CD47 RAP1B PSME2 CSRNP1 RDX ISOC1 RABAC1 PSME1 CSRP1 NNMT COL4A1 SLCO2A1 WDR43 G3BP1 PPP3CA EIF3G EEF1B2 HMGB2 COPE PDIA3 DST PDLIM1 TIMP1 ACVRL1 DDIT4 IER2 DIS3 SNTB2 MAF AKAP12 INSR APBB2 PDLIM5 NEBL MT1M FOSL2 HNRNPU FNDC3B UAP1 PPP1R14B TXN CYYR1 SEC14L1 ASS1 AP1S2 RIN2 ADAM10 LPAR6 TNRC6B ELN CTSL SLC44A1 NDUFB4 SQSTM1 PHIP ABL2 PSAP NPC2 CD36 YTHDF2 GNG5 ATP6V0B ITGB4 FKBP2 TMEM123 SPTBN1 MYL6 SULF1 CLIC1 CTNNAL1 GSPT1 ITPKC ACTB PCSK5 CKS2 HNRNPA0 LRRC8A OSTC RNASE11 S100A13 SOCS3 BAG3 LDB2 OSBPL1A WSB1 RNF10 CD300LG PELI1 ERC1 USP53 ADAMTS4 GNAI2 NFIB VPS13C PAK2 RAPGEF5 MAST4 BRI3 HNRNPF NEDD9 JUN ANKRD10 YWHAG BACE2 TSPAN13 STC1 ITGB1 NOSIP SLC22A23 CX3CL1 ST6GALNAC3 IER3 SCN3B RYBP FKBP8 CDC42EP3 CHD2 GIMAP6 LDHA NCK1 LXN GFOD1 KMT2C HLA-C CFH NDRG1 ITSN2 UBE2J1 TAX1BP3 ARHGEF12 PDCD6IP PSMB6 HIPK2 PDK4 RBPMS SET EIF3J TNFAIP3 TAP1 MAP3K11 RAD23A TMED10 CCDC50 IL33 RTF1 CASP4 GLUL SMARCA2 SLC20A1 RGS16 PFN1 ADGRG1 CTSC BZW2 GIPC2 LAYN VMP1 C7 DNAJA1 SOX4 ASAP1 DUSP6 S100A4 COX7B RSU1 NOTCH4 TNS2 RSL1D1 IFI16 CD34 MBNL2 LPCAT2 PXN MSRB3 DSTN CD164 B2M SCAND1 CDK17 SERBP1 MRPL18 HSPA4 VDAC1 VAMP5 CMPK1 UTRN ODF2L BCL6B ATP6V1F PEBP1 CRIP2 JTB SPTLC2 MAT2A RFTN1 ARHGAP31 RAB27A SBF2 SEC61G JMJD1C HLA-DRB1 MLEC CLIP1 SERPINH1 CD55 PTPRE PDE4D FLNB REEP3 TAX1BP1 LTC4S ERG NES PPP1R15B BSG EFNA1 PODXL BCAM YWHAH RHEB HIPK3 RAPGEF3 CPEB4 SYNGR2 HPCAL1 SARAF HSP90AB1 TGFBR3 PSMB1 SLC44A2 SOD1 YES1 MYOF CEBPD MXD4 POLE4 CDC37 HSBP1 DOCK5 LPCAT4 ZNF638 TNFRSF10B CHIC2 RALB TCEAL4 AKT3 HLA-DRA KDM6B CNIH1 FBLN2 PLCG2 ARGLU1 PDGFD KCTD12 CAV2 PRSS23 TSC22D1 MYCBP2 PGF CAPZA2 CSRP2 MAFF MT1E RCAN1 TPD52L1 CDKN1C TAPBP TRAM1 RSF1 PSMA3 CNN3 C1orf21 RBMS3 EMP2 PECAM1 CSNK1A1 CTNND1 PODXL2 HSP90AA1 RHOJ IL1R1 CFLAR FAM110D TBCB FAM167B GIMAP7 AKAP1 ANXA11 NACA PPA1 NCOA7 PTPRM MORF4L1 ITGA9 EGFL7 NFE2L2 CAPN2 CHSY1 MCF2L PAIP2 ICAM2 TM6SF1 NRP1 EIF5A ADAMTS1 TUBB6 NUCLEOLIN AKR1B1 RCN1 EIF2A ATF4 EPAS1 ETS1 SH3BGRL2 SRPX MGP TAF1D GNG12 PSMB8 CALD1 CCT3 EBPL CMTM8 GSTP1 ANXA5 CST3 SNRPE ADIPOR2 APLP2 DOCK1 MKLN1 ZC3HAV1 CA4 NAA38 PPP1R14A ZC3H12A BIRC3 PCBP2 KLF3 CDC50A TLE4 CD74 TIE1 RAB13 PITPNC1 GLG1 RNF115 NKTR BPTF PTPRG EGR1 RAMP2 DUSP23 HADHA PSMA4 DBI RPN1 TOP1 CCDC85B SELE GNAQ KLF2 SDCBP EIF2S3 USP36 ENPP2 PDZD2 TUBB2A COQ10B TGM2 PSIP1 IGFBP4 PPFIBP1 LTBP4 CSGALNACT1 ZFAND5 UBE2S MYCT1 ROBO4 EIF4B N4BP2L2 ESAM ADAM15 TANC1 CCL21 CCT2 ADRM1 GABARAPL1 COL15A1 YWHAB BTNL9 XBP1 CREB5 HIF1A CRBN HSD17B11 PRKAR1A TSHZ2 PHF14 CTTNBP2NL REXO2 NDUFAF3 PARP14 JAG1 C1QBP HLA-F UXT CCNI CTHRC1 MEF2C ARID5A PCBP1 RAMP3 HAPLN3 HSPB1 ELF1 EMP1 PPP1R15A B4GALT1 YBX1 PIM3 GNL3 RBM17 FRYL LPP TFF3 APOL3 COL6A2 FERMT2 SPARC CARHSP1 UGCG IFI27 BCL10 GLIS3 NONO HSPA8 GAPDH HSPH1 CDV3 CYTH1 CHD9 TYMP SLITRK5 DNTTIP2 DLC1 ZC3H15 ABCD4 LUC7L3 CXCL2 FAU TSPAN4 ASH1L PLXNA2 TMEM47 PRCP SKIL GIMAP8 SERP1 TM4SF1 NDUFB7 FGF2 TRA2B PPP2R5A ARL4A PTMS LPL ZBTB38 TCF25 SRSF3 UQCRC2 DAAM1 TNFRSF4 TSPAN2 ARPC1B ZDHHC14 UBB JUP ISG15 NR4A1 IL6 EIF3F ATP1A1 EIF3E SKP1 IGF1R EMCN OAZ2 CMIP CEBPZ ZNF385D UQCRH SSU72 FMO2 ETF1 CD81 UACA OSMR BCL3 SYNE2 AKAP13 BMPR2 SULF2 SNRPB EHD4 APOD PKIG EVA1C RPGR APRT NUAK1 JAM2 REL BAZ1A BGN YBX3 SPTAN1 DHRS7 HNRNPAB FCHSD2 COX6C WNK1 PABPN1 RERE PTPRB COX7A1 CD82 NTAN1 CTSB SYNPO QKI MGAT1 GATA2 SSH1 SLC25A37 ARL6IP5 CACYBP EFNB1 CALCRL SIVA1 HEG1 MMRN2 ZNHIT1 RHOA GOLGA4 ADAMTS9 GUK1 BBX TMSB10 IGFBP2 BAZ2B ZFYVE21 CA8 LDLRAD4 FILIP1 CYSTM1 FLNA LRRC1 SEC11A NSA2 STMN1 PTPN12 CDC27 ATP6V0E1 DDX18 HDGF GZMM ADIRF ANP32B FABP4 EDNRB EFNB2 GNB2 TMBIM1 PLS3 EFEMP1 GPIHBP1 ELK3 ANXA3 COBLL1 MED13L EIF3L PRMT1 CYB5R3 NDUFA1 DDX3X ANXA1 TSPO ELMO1 IK GMFG PFDN5 SDF4 CLTB CLIC2 VEGFC RAB21 IL6ST FOXN3 PLCB4 CARD8 ITPR1 GPX3 ARHGAP29 CLEC2B ARID5B GBP2 SH3BP5 HEY1 SERPINB6 GMDS S100A6 GNB1 SAMHD1 CD151 PITPNB TSPAN5 PPP1R10 TOMM20 PTTG1IP INTS6 GSN LYST RAB11A NCOA3 CYP1B1 MARCKS EFCAB14 CTNNA1 TUBB GTF2I SLCO4A1 TMEM258 ELF2 PSMB9 C19orf33 TUSC3 EIF3D PTK2 NFE2L1 PIK3C2A DAP GADD45GIP1 LRPAP1 RAB2A BST2 FKBP5 ZBTB16 DHX15 CAV1 COX7C GADD45A ID1 KPNA4 CREBRF SHE SAV1 DHRS3 KPNB1 PAFAH1B1 DYNLRB1 AHR DAZAP2 CLIC4 UQCRQ EHD2 FDPS PTGIS NDUFS5 UBE2K C11orf96 LGALS3 BCR HLA-DQA1 RAC1 HSD17B12 SRP14 ADM ACTN4 MIER2 NHP2 HMGB1 ETS2 RBM3 CSTB SPHK1 SPNS2 PET100 SPARCL1 LIMS2 RHOU PLAT TNS1 ARID1B C1orf54 ESD MAGI1 HERPUD1 UQCR10 KLF6 TMEM70 SFPQ RAB11B HLA-B ITM2A NAP1L1 AKAP9 RALGAPA2 TGOLN2 MPZL2 KLRD1 PNP ANXA4 PRELID1 NOSTRIN TPM3 EDN1 MCTP1 GBE1 ICAM1 RAD21 CARD16 TSC22D3 MAP3K8 NFIC EPHX1 FILIP1L SNRPG EIF2S2 VWF PRNP LHX6 IFRD1 LSM3 PRKCH FKBP4 C2CD4B CD63 TFPI2 SEC61B FN1 S100A16 ENTPD1 EPS8 RNASE1 SUB1 THSD7A KRT10 NAV1 PGK1 EXT1 WTAP IFI6 B4GALT5 COTL1 FEZ2 ERP29 FADS3 UVRAG APOLD1 ATF3 YPEL5 DUT PRDX4 RGCC NDUFA12 KITLG VPS28 SERPINE2 TSPAN9 HES4 NFAT5 ISG20 ITGA11 SF3B2 PRDX6 SNX6 NUPR1 PROX1 MLXIP SNCG RELL1 ID3 ARID4B ENO1 GNS GBP1 EPB41L2 BMX GJA5 GPX4 KRTCAP2 GABARAPL2 PDCD4 FRY NUFIP2 RASGRP3 PNPLA8 ENG AFAP1L1 MTUS1 CYBRD1 ADD1 PABPC1 PLK2 AP2S1 PIK3C2B RHOB ZEB1 INPP1 PCMTD1 EFHD2 KLF4 CFAP36 HNRNPR CDH5 UBE2D3 NRP2 LY96 YWHAQ CTSH IQGAP1 COX17 COL4A2 PROCR KLK10 LIMS1 PBX1 DUSP12 PPP1CB ARL15 PXDC1 TAF7 CLEC14A ZBTB20 ABLIM3 YPEL2 TRIB1 FCGRT PKP4 PHACTR2 MMRN1 UBE2G2 RBBP6 TXNIP TIMP3 COLEC12 POSTN MLPH STOM TAGLN2 GPRC5B NFIA SEMA3G HIP1 SEC62 TIPARP TMTC1 EMP3 PFDN2 SAT1 LAMP2 LMNA LSM6 RHOC ACTG1 MECOM CDC42BPA TINAGL1 AAK1 TMOD3 MAP2K3 DDX46 BTF3 SNX9 MBNL1 PCM1 HLA-DPA1 EEF1D TJP1 PIK3R3 MCFD2 CDKN1A PALMD SRGN MYDGF
